Gene lists read by software from the paper's tables and supplementary files (Rummagene). Names were converted to human gene symbols, whatever the organism studied; row order is not kept.

Genes (5): IL6 IL18 CCL5 IL17A CXCL10
Column: 13052_2022_Article_1395.nxml--Parameter
Caption: IL-6, whose AUC was 0.96 (p < 0.001). The results are shown in Table **4**  Receiver operating characteristic (ROC) curves analysis of selected parameters as predictors of the acute phase of urticariaIP-10IL-6IL-23RANTESIL-17AIL-18

Paper: PMC9768875
